Source: Rummagene, which extracts columns of genes from supplementary tables. Genes are given as human symbols even where the study used another organism, and not in the table's order.

Genes (31): ALDOA, PKM, HSPA5, HNRNPU, KRT2, DHX9, ACTB, COL6A3, FBLN5, GAPDH, HSPD1, TUBA1C, KRT32, TUBB, ATP5F1B, KRT7, KRT10, KRT14, KRT9, AMY1A, KRT27, NONO, CD46, HSP90AA1, EIF5A, PIP, COL6A2, FMOD, ALB, LDHA, VIM
Column: 41467_2019_10587_MOESM3_ESM.xlsx-Sup1d-Unnamed_2
Caption: The source data underlying all figures are provided as a **Source Data**  Source Data

Genes (8): ALB, KRT1, DCAF5, NONO, CRB1, COL6A2, PKM, CD46
Column: 41467_2019_10587_MOESM3_ESM.xlsx-Sup1d-Unnamed_12
Caption: The source data underlying all figures are provided as a **Source Data**  Source Data

Paper: PMC6586906
